Source: Rummagene, which extracts columns of genes from supplementary tables. Genes are given as human symbols even where the study used another organism, and not in the table's order.

Genes (1364): AAAS AAK1 AATF ABCF1 ABLIM1 ABR ABRAXAS2 ACACA ACAP2 ACIN1 ACSL3 ACSS2 ACTN1 ADAM17 ADD3 ADNP ADRA2A AEBP2 AFDN AFF4 AGAP3 AGGF1 AHCTF1 AHDC1 AHNAK AHNAK2 AJUBA AKAP1 AKAP10 AKAP13 AKAP8 AKT1 AKT1S1 ALKBH5 ALS2 AMER1 AMN AMOTL2 ANAPC1 ANAPC2 ANK3 ANKRD13D ANKRD17 ANKRD27 ANKRD28 ANKS1A ANKZF1 ANO1 AP3B1 AP3D1 APEH ARFGAP2 ARFGAP3 ARFGEF1 ARFGEF2 ARFIP1 ARHGAP12 ARHGAP17 ARHGAP21 ARHGAP23 ARHGAP26 ARHGAP27 ARHGAP35 ARHGAP39 ARHGAP45 ARHGAP5 ARHGEF10L ARHGEF11 ARHGEF12 ARHGEF16 ARHGEF17 ARHGEF19 ARHGEF28 ARHGEF5 ARID3A ARID4A ARID4B ARID5B ARK2N ARVCF ASAP1 ASCL2 ASF1A ASF1B ASMTL ASPSCR1 ATAD2 ATAD2B ATAT1 ATF2 ATF7IP ATG2A ATG2B ATG9A ATL2 ATN1 ATP10B ATP13A3 ATP1A1 ATP6V0A2 ATRX ATXN1L ATXN2 ATXN2L AUTS2 AVEN AXIN1 BACH1 BAG4 BAHD1 BAIAP2 BAIAP2L1 BAIAP2L2 BAP1 BARD1 BAZ2A BCAS1 BCAS3 BCL11A BCL6 BCL7A BCL7C BCL9 BCL9L BCLAF1 BICDL2 BIN1 BLTP1 BLTP2 BMS1 BNIP3L BNIP5 BOD1L1 BOK BOP1 BPTF BRAF BRCA1 BRD2 BRD4 BRD9 BRPF1 BUD13 C17orf75 C19orf33 C1orf116 C1orf226 CA13 CA9 CAAP1 CABIN1 CADPS CALU CAMK2B CAMK2D CAMK2G CAMKK1 CAMKK2 CAMSAP3 CANX CAP1 CAPN15 CAPZA2 CARD14 CARHSP1 CARMIL1 CASC3 CASKIN2 CAST CAV2 CAVIN1 CAVIN2 CBX3 CBX8 CCAR1 CCAR2 CCDC120 CCDC28B CCDC6 CCDC86 CCDC9 CCNE1 CCNL1 CCRL2 CCSER1 CD276 CD2AP CD2BP2 CDC20 CDC26 CDC27 CDC42BPB CDC42EP1 CDC42EP4 CDC5L CDCA5 CDK12 CDK7 CDS1 CDS2 CDV3 CDYL CEP170B CERS2 CFDP1 CGN CHAF1A CHAF1B CHAMP1 CHD3 CHD4 CHD7 CHERP CHGA CHMP2B CHMP4B CIC CIT CIZ1 CLASP1 CLASP2 CLDN3 CLIP2 CLMN CLSPN CLTA CMTR1 CNKSR3 CNNM3 CNOT12 CNOT4 COBL COBLL1 COIL COL17A1 CPD CPSF2 CRACDL CRACR2A CRAMP1 CRBN CREB1 CRKL CRTC1 CRTC2 CRYBG2 CRYBG3 CSNK1D CSNK2B CSTF2 CSTF2T CTDP1 CTDSPL CTNNA1 CTNND1 CTPS1 CTPS2 CTTN CUX1 CXADR CYBRD1 DAB2 DAB2IP DACH1 DAP DAPK1 DAXX DBN1 DBNL DCAF10 DCAF5 DCDC2C DCP1B DCP2 DDA1 DDB2 DDI2 DDX17 DDX20 DDX21 DDX24 DDX27 DDX41 DDX42 DDX46 DEK DENND3 DENND4C DEPDC5 DIDO1 DIS3L2 DKC1 DLG1 DLGAP4 DMTN DNAJB1 DNAJC1 DNAJC2 DNM1 DNMT1 DNMT3A DNPEP DNPH1 DNTTIP2 DOCK5 DOCK6 DOCK7 DOT1L DPF2 DPYSL2 DPYSL3 DSG2 DSN1 DST DTD1 DTNB DTX3L DUOXA2 DUSP16 DUT DYNC1I2 DYNC1LI1 DZIP1 E2F8 EAPP EDC4 EEF1B2 EEF1D EEF1G EFR3A EGFR EHBP1 EHF EIF2S2 EIF3D EIF4B EIF4EBP1 EIF4EBP2 EIF4ENIF1 EIF4G3 EIF5 EIF5B ELF1 ELF3 EMD ENAH ENSA ENTR1 EP400 EPB41 EPB41L1 EPB41L2 EPB41L5 EPG5 EPN1 EPN2 EPN3 EPPK1 EPRS1 EPS15 EPS15L1 EPS8 EPS8L1 EPS8L2 EPS8L3 ERBB2 ERBIN ERICH1 ESCO2 ESF1 ESPN ESS2 ESYT2 ETV6 EXOC1 EXOC2 EXOC4 EZH2 F11R FAM114A1 FAM117B FAM169A FAM171A1 FAM177A1 FAM193A FAM234B FAM53B FAM91A1 FANCD2 FARP1 FARP2 FASN FAT1 FBN2 FBRSL1 FBXL20 FBXW9 FCHO2 FCHSD1 FILIP1L FIP1L1 FKBP15 FKBP4 FLII FLNC FNBP4 FNTB FOXA1 FOXA2 FOXK1 FOXK2 FOXO1 FOXP1 FOXP4 FRA10AC1 FRMD8 FTH1 FTSJ3 FUNDC1 FXR1 FXR2 GAB1 GAB2 GAK GATAD2A GATAD2B GBF1 GCFC2 GEMIN5 GIGYF1 GIGYF2 GINS2 GINS4 GIPC1 GIT1 GIT2 GLCCI1 GLIS3 GMEB2 GOLGA1 GOLGA4 GOLIM4 GOLM2 GORASP1 GORASP2 GOSR1 GPA33 GPATCH8 GPR39 GPS1 GRAMD2B GRB7 GRHL1 GRHL2 GRHL3 GSDMD GSPT1 GTF2F1 GTF2I GTF2IRD1 GTF3C2 GYS1 H1-4 H1-5 HDAC2 HDAC7 HDAC9 HDGFL2 HECTD1 HERC1 HEXIM1 HEXIM2 HID1 HIRA HIRIP3 HLCS HMBOX1 HMG20A HMGA1 HNRNPC HNRNPLL HOXA9 HOXB13 HP1BP3 HSF1 HSPA4L HSPH1 HTATSF1 HUWE1 ICA1 ICE1 IFNAR2 IFT140 IFT43 IGF2BP2 IGFBP3 IGSF3 ILF3 IMPDH2 INCENP INF2 INPP5D INTS12 IQCE IQGAP2 IQSEC1 IQSEC2 IRF2BP1 IRF2BP2 IRF2BPL IRS1 IRS2 ITGB4 ITPR3 ITPRID2 ITSN1 IVNS1ABP IWS1 JMJD1C JPT1 JUNB JUND KALRN KANSL3 KAT7 KBTBD11 KCTD12 KDM1A KDM2A KHDRBS1 KIAA1143 KIAA1191 KIAA1217 KIAA1671 KIF11 KIF13B KIF1C KIF3A KLC4 KLF3 KLHDC4 KMT2A KMT2C KMT2D KNL1 KNOP1 KPNA3 KRT18 KRTCAP3 L3MBTL2 LARP4B LARP7 LAS1L LENG8 LEO1 LGALS4 LGALSL LIG1 LIG3 LIMA1 LIMCH1 LIPE LLGL2 LMNA LMNB2 LMO7 LMTK2 LNPEP LPIN1 LRBA LRRFIP1 LRRFIP2 LSM14A LSR LTBP1 LUC7L2 LUC7L3 LUZP1 LYN LZTS2 M6PR MACC1 MADD MAGIX MAK16 MAP1S MAP2K4 MAP3K2 MAP3K20 MAP3K4 MAP3K5 MAP3K6 MAP4 MAP4K2 MAP7 MAPK8IP3 MAPKBP1 MAPRE3 MARCKS MARCKSL1 MARF1 MARK3 MAST2 MAST3 MAST4 MAVS MAX MBD1 MBD3 MBP MCL1 MCM2 MCM3 MCM4 MCM6 MCMBP MCRS1 MDC1 MEAF6 MED1 MED13L MED14 MED9 MEPCE METAP2 METTL3 MEX3C MFAP1 MGMT MIA3 MICAL2 MICAL3 MICALL1 MICALL2 MIER1 MIER3 MINK1 MIPEP MISP MKI67 MLF2 MLLT6 MME MNX1 MOB1A MON1B MORC2 MORC3 MPHOSPH10 MPHOSPH8 MPZL1 MRE11 MRGBP MRPL39 MRTFB MSH6 MSL1 MSL2 MSX2 MTA1 MTBP MTCL1 MTFR1 MTM1 MTMR1 MTMR14 MTMR6 MTRES1 MTUS1 MUC13 MUC17 MYBBP1A MYBL2 MYC MYCBP2 MYH10 MYH14 MYO15B MYO18A MYO19 MYO7B MYO9B MYRF NAB2 NAF1 NAGK NAP1L4 NAPRT NASP NBAS NBEAL2 NCAPG NCK1 NCOA2 NCOR1 NCOR2 NDRG2 NDRG3 NECAP2 NECTIN1 NECTIN3 NEDD1 NEDD4L NEK4 NEK9 NEMF NEO1 NEURL1B NFAT5 NFATC2IP NFATC3 NFIA NFIB NFIC NFKB2 NHERF1 NHSL1 NHSL3 NIFK NIPBL NMD3 NOL3 NOL4L NOLC1 NOP2 NOP56 NOP58 NOS1AP NOSIP NPM1 NPM3 NR2F6 NRBP1 NRBP2 NRDC NRIP1 NSD2 NSFL1C NSMCE4A NT5C2 NTHL1 NUCB1 NUCKS1 NUCLEOLIN NUDCD3 NUFIP1 NUFIP2 NUMB NUP133 NUP153 NUP155 NUP214 NUP35 NUP88 NUP98 OCIAD1 OCLN OSBP OSBPL3 OSBPL7 OSBPL9 OTUD1 OTUD5 OTUD7B OXR1 OXSR1 PA2G4 PABIR1 PACS1 PACS2 PACSIN2 PAG1 PAICS PAK1 PAK2 PAK4 PALLD PALM3 PARG PARN PARP10 PARP4 PATJ PATL1 PAXBP1 PAXX PBRM1 PBXIP1 PCBP1 PCBP2 PCDH1 PCDH7 PCF11 PCIF1 PCNP PCSK9 PCYT1A PDAP1 PDCD4 PDE4D PDLIM2 PDLIM4 PDLIM5 PDLIM7 PEAK1 PEX1 PEX14 PFKFB3 PGM2L1 PGRMC1 PGRMC2 PHACTR2 PHACTR4 PHAX PHC3 PHF14 PHF2 PHF6 PHKB PI4KB PIAS1 PIGN PIK3C2A PIMREG PITRM1 PKMYT1 PKP2 PKP3 PKP4 PLA2G4A PLCD3 PLCH1 PLEC PLEK2 PLEKHA1 PLEKHA2 PLEKHA5 PLEKHA6 PLEKHA7 PLEKHG1 PLEKHG3 PLEKHG4 PLEKHS1 PLLP PML PNKP PNN POF1B POGZ POLD3 POLR1A POLR1F POLR1G POLR2A POLR3E POP1 POP5 POU2F1 PPFIA1 PPFIBP1 PPHLN1 PPIG PPIP5K1 PPL PPM1J PPP1R11 PPP1R12A PPP1R14C PPP1R14D PPP1R1B PPP1R35 PPP1R3G PPP1R7 PPP2R5A PPP4R3B PPP6R3 PQBP1 PRAG1 PRKAA2 PRKAB2 PRKCA PRKD2 PRKDC PRP4K PRPF38A PRPF38B PRR12 PRRC2A PRRC2C PSD3 PSD4 PSIP1 PSMA3 PSMA5 PSMD1 PSME2 PTCH1 PTGES3 PTK2B PTPN11 PTPN12 PTPN13 PTPN14 PTPN2 PTPN23 PTPN3 PUM1 PUM2 PUS7 PWP2 PXN PYCARD PYGB RAB11FIP1 RAB3GAP1 RAB3IP RAB6A RABL6 RAD50 RAD51AP1 RAD9A RAF1 RAI1 RALBP1 RALGAPA1 RALGAPA2 RALGAPB RALGPS2 RALY RANBP1 RANBP10 RANBP2 RANBP3 RANBP9 RAP1GAP2 RAPH1 RAVER1 RB1 RB1CC1 RBBP6 RBBP7 RBL2 RBM15 RBM15B RBM17 RBM19 RBM33 RBM6 RBM7 RBMX RBMX2 RBSN RCOR3 REEP3 RELL1 REPS1 RER1 RERE RETREG3 REXO1 RFLNA RFX7 RIC8A RICTOR RIF1 RIN2 RIPK2 RIPK3 RIPOR1 RNASEH1 RNF169 RNF20 RNF8 RNPC3 RNPEP ROCK1 ROCK2 RPIA RPL23A RPRD2 RPS20 RPS3A RPS6KA1 RPS6KA3 RPS6KB1 RPS8 RPUSD2 RRBP1 RRN3 RRP15 RRP1B RSF1 RSL1D1 RSRC2 RTF1 RTKN RTN4 RUFY1 SACK1B SACK1E SACK1G SACK1H SAFB2 SAMD1 SAP130 SAP30BP SART1 SASH1 SBNO1 SCAND3 SCEL SCML2 SCRIB SCYL1 SCYL2 SDF4 SEC16A SEC24B SEC31A SEC61B SENP6 SENP7 SERBP1 SET SETD2 SETDB1 SF1 SF3A3 SF3B1 SF3B2 SFMBT1 SGTA SH2D3A SH3BP1 SH3BP2 SH3BP4 SH3BP5L SH3KBP1 SH3PXD2A SHANK2 SHARPIN SHC1 SHROOM1 SHROOM2 SHROOM3 SHTN1 SIN3A SIPA1 SIPA1L1 SIPA1L3 SIRT1 SKA3 SKP1 SKP2 SLBP SLC16A1 SLC17A5 SLC25A46 SLC30A6 SLC35A5 SLC35B2 SLC3A2 SLC43A2 SLC4A1AP SLC4A2 SLC7A6OS SLC9A1 SLCO2B1 SLCO4A1 SLK SLTM SLU7 SMARCA2 SMARCA4 SMARCAD1 SMARCC1 SMARCC2 SMG6 SMIM22 SMPD3 SND1 SNRK SNRNP200 SNTB1 SNTB2 SNX7 SON SORBS1 SORBS2 SORBS3 SOS1 SOX9 SP100 SPAG9 SPATA18 SPECC1 SPEN SPHK2 SPINDOC SPIRE1 SPIRE2 SPR SPTBN1 SPTBN2 SQSTM1 SRA1 SRFBP1 SRGAP1 SRGAP3 SRPK2 SRRM1 SRRM2 SRSF1 SRSF10 SRSF7 SRSF9 SSB SSH2 SSH3 SSRP1 STARD10 STARD13 STAT1 STAT3 STIM1 STK10 STK3 STK32C STK39 STMN1 STRIP1 STT3B STUB1 SUDS3 SUPT16H SUPT5H SUPT6H SVIL SYBU SYMPK SYT1 SYTL2 SZRD1 SZT2 TACC2 TAF2 TAF3 TAF7 TAF9 TANC1 TANK TAOK1 TATDN2 TBC1D1 TBC1D10B TBC1D14 TBC1D17 TBC1D2 TBC1D23 TBC1D24 TBC1D30 TBC1D4 TBC1D5 TBC1D8 TBC1D8B TBC1D9B TBX3 TCEA3 TCF20 TCF3 TCOF1 TCP1 TEAD3 TECPR2 TEP1 TERF2IP TEX2 TFAP4 TFDP1 TGFB1I1 TGOLN2 TGS1 THOC2 THRAP3 TIMP1 TJAP1 TJP2 TJP3 TLE3 TLK1 TMC5 TMCC3 TMEM115 TMEM131 TMEM45B TMEM87B TMEM94 TMF1 TMPO TMSB10 TMSB4X TMX4 TNIK TNK1 TNRC6B TOM1 TOM1L1 TOP2A TOP2B TOR1AIP1 TOX4 TP53BP1 TP53BP2 TP53I11 TP53RK TPD52 TPD52L1 TPRN TRA2B TRAF4 TRAFD1 TRAK1 TRAM1 TRAPPC10 TRIM16 TRIM2 TRIM24 TRIM28 TRIM29 TRIM33 TRIM36 TRIM37 TRIM47 TRIM56 TRIO TRIOBP TRIP10 TRIR TRMT6 TRRAP TSC2 TSC22D3 TSC22D4 TSEN54 TSLIG2 TTC1 TTC39B TUBA1C TWF1 U2AF2 UBA2 UBE2O UBE3B UBL7 UBN1 UBN2 UBR4 UBXN2B UBXN7 UCK1 UCKL1 UHRF1 UMPS UNC13D UNC93B1 UNG UQCRC1 USP10 USP14 USP24 USP34 USP36 USP4 USP42 USP48 USP6NL USP7 UTP14A UTP18 UTP3 UVRAG VAMP3 VASH2 VCPIP1 VDAC2 VGLL1 VGLL4 VIL1 VILL VIRMA VPS13C VPS53 VPS54 VSIR VWA1 WAC WASF2 WBP11 WDHD1 WDR24 WDR26 WDR33 WDR44 WDR48 WDR75 WIPF3 WNK1 WRN WRNIP1 WWP2 XPC XPO6 XRCC1 XRN2 YAP1 YBX1 YJU2 YJU2B YTHDC1 YWHAZ ZBED6 ZBTB21 ZBTB3 ZBTB4 ZBTB44 ZBTB7A ZC3H11A ZC3H13 ZC3H18 ZC3H4 ZC3H7B ZC3HAV1 ZC3HC1 ZDHHC5 ZFAND2B ZFC3H1 ZFHX3 ZFP36L1 ZFP36L2 ZFPM1 ZFR ZFYVE16 ZFYVE19 ZNF185 ZNF318 ZNF33A ZNF362 ZNF395 ZNF446 ZNF460 ZNF518A ZNF579 ZNF592 ZNF608 ZNF609 ZNF638 ZNF687 ZNF703 ZNHIT6 ZNRF2 ZRANB2 ZSWIM8 ZYX ZZEF1
Column: pnas.2309902121.sd04.xlsx-Dataset_S4-Dataset_S4

Genes (18): APC ARHGEF28 ARID1B CTNNA2 DDX3X ERBB2 FAT4 FBXW7 FHIT JAG1 MACROD2 PRKD1 PTPRG TP53 TRIM51 USP32 ZBTB20 ZNF175
Column: pnas.2309902121.sd07.xlsx-Dataset_S7-Unnamed_1

Genes (25): APC ARHGAP23 BRCA2 CCSER1 CDC73 CDKN2A CDKN2B ERBB2 ERBB4 EXOSC10 FAT4 FHIT FLT1 FLT3 MACROD2 MLH1 MLLT3 MLLT6 PIK3CA PRKAR1A PTPRD STAG2 TP53 TRIM2 TRIM38
Column: pnas.2309902121.sd07.xlsx-Dataset_S7-Unnamed_2

Genes (17): ANK1 APC ARHGEF1 ARHGEF10 CCSER1 ERBB2 EXOSC10 FBXW7 FGF17 FGF20 KLF5 PPP2R2A SEMA5B TBX3 TP53 TRIM35 ZFP36L2
Column: pnas.2309902121.sd07.xlsx-Dataset_S7-Unnamed_3

Genes (17): APC ARHGAP23 CCSER1 ERBB2 EXOSC10 FGF7 FGF9 HNF1B MACROD2 MAP4K4 PIK3C2B SMC3 STK33 TP53 XPO1 ZNF14 ZNF750
Column: pnas.2309902121.sd07.xlsx-Dataset_S7-Unnamed_4

Genes (21): ACVR2B APC ARID1B ESR2 EXOSC9 FBXW7 HEY1 HIF1A IL7 MAP4K5 NOTCH2 POLE2 PTPRF RBP1 SEMA4C SOS2 TP53 TRIM55 TRIM9 ZBTB10 ZFP36L2
Column: pnas.2309902121.sd07.xlsx-Dataset_S7-Unnamed_5

Genes (8): APC FBXW7 NIPBL NTRK3 PRKN SETBP1 SF3B1 TP53
Column: pnas.2309902121.sd07.xlsx-Dataset_S7-Unnamed_6

Genes (9): APC COL2A1 ERBB2 EXOSC2 FBXW7 PRKN TBX3 TP53 ZFP36L2
Column: pnas.2309902121.sd07.xlsx-Dataset_S7-Unnamed_7

Genes (10): APC ARID1B DDX3X ERBB2 FAT4 FBXW7 TP53 TRIM51 USP32 ZBTB20
Column: pnas.2309902121.sd07.xlsx-Dataset_S7-Unnamed_8

Genes (15): APC CCSER1 CDC73 CDH1 EXOSC8 FAT4 FBXW7 MACROD2 PIK3CA PRKAR1A RNF43 SMC3 STAG2 TOP2A TP53
Column: pnas.2309902121.sd07.xlsx-Dataset_S7-Unnamed_9

Genes (9): APC ARID1B FBXW7 FGFR1 FHIT HIF1A MACROD2 NOTCH2 TP53
Column: pnas.2309902121.sd07.xlsx-Dataset_S7-Unnamed_10

Genes (8): APC ERBB2 EXOSC6 FBXW7 SMC3 TP53 XPO1 ZFHX3
Column: pnas.2309902121.sd07.xlsx-Dataset_S7-Unnamed_11

Genes (9): APC ARID1A ARID1B CARD11 NTRK1 PTEN SMAD2 STAG2 TP53
Column: pnas.2309902121.sd07.xlsx-Dataset_S7-Unnamed_12

Genes (10): APC AR CUX1 EXOSC1 FLT4 PRKN SMAD4 SRC TP53 ZFP36L2
Column: pnas.2309902121.sd07.xlsx-Dataset_S7-Unnamed_13

Genes (8): APC ARID1A ATM FLT1 GNAS RXRA SMAD4 TP53
Column: pnas.2309902121.sd07.xlsx-Dataset_S7-Unnamed_14

Genes (8): APC FAT4 LATS2 MRPL28 TERT TG TGIF1 TP53
Column: pnas.2309902121.sd07.xlsx-Dataset_S7-Unnamed_15

Genes (10): APC ERBB4 FAT4 KMT2C KRAS SGCZ TP53 TP63 ZBTB20 ZFP36L2
Column: pnas.2309902121.sd07.xlsx-Dataset_S7-Unnamed_16

Genes (14): APC ATM FNTB GRIN2A KIT KMT2B MAP3K21 PDGFRB SDHC SMAD2 SMAD3 TP53 USP8 ZRSR2
Column: pnas.2309902121.sd07.xlsx-Dataset_S7-Unnamed_17

Genes (9): APC ARID1B ASXL1 CCND1 CUL3 EGFR NCOR1 NRG1 TP53
Column: pnas.2309902121.sd07.xlsx-Dataset_S7-Unnamed_18

Genes (7): APC ARAF BRCA2 CDKN2D NIPBL SMAD3 TP53
Column: pnas.2309902121.sd07.xlsx-Dataset_S7-Unnamed_19

Genes (15): APC CASP8 ESR1 FAT4 GRIN2A NTRK3 PIK3R1 PPP2R1A PREX2 PTEN RAD50 RPL5 SMAD4 SMARCA4 TPPP3
Column: pnas.2309902121.sd07.xlsx-Dataset_S7-Unnamed_20

Genes (7): APC DIAPH2 FOXL2 RUNX1 SMAD3 TCEAL1 TP53
Column: pnas.2309902121.sd07.xlsx-Dataset_S7-Unnamed_21

Genes (7): FHIT MET MYC PABPC1 RAD21 SMO TP53
Column: pnas.2309902121.sd07.xlsx-Dataset_S7-Unnamed_22

Genes (7): APC CCND2 CDH10 CYLD FAT4 NDP TP53
Column: pnas.2309902121.sd07.xlsx-Dataset_S7-Unnamed_23

Genes (7): APC ARID1A CDH11 CHEK2 FAT4 SPOP TOP2A
Column: pnas.2309902121.sd07.xlsx-Dataset_S7-Unnamed_24

Genes (9): CTNNB1 DPYD FHIT MDM2 PTPRB SMAD4 STK11 TP53 TP63
Column: pnas.2309902121.sd07.xlsx-Dataset_S7-Unnamed_25

Genes (12): APC AR EGFR ERBB3 IL7R LMBRD2 NF1 NF2 NOTCH1 TMED3 TP53 TPMT
Column: pnas.2309902121.sd07.xlsx-Dataset_S7-Unnamed_26

Genes (11): APC ATRX CARD11 CDH1 CDKN1A CDX2 FAT4 FLT3 IRS2 TP53 ZNF750
Column: pnas.2309902121.sd07.xlsx-Dataset_S7-Unnamed_27

Genes (12): APC ASXL1 ATM EP300 FAT4 JAK3 OR11H1 PREX2 RAF1 SMAD4 SPOP TP53
Column: pnas.2309902121.sd07.xlsx-Dataset_S7-Unnamed_28

Genes (9): APC DNMT3A EGFR MAP3K21 PLCG1 PRDX6 PRKN PTPN13 TP53
Column: pnas.2309902121.sd07.xlsx-Dataset_S7-Unnamed_29

Genes (10): APC CENPV CNOT3 FAT4 FGFR1 IMMP2L MUTYH PRKN PUDP TP53
Column: pnas.2309902121.sd07.xlsx-Dataset_S7-Unnamed_30

Genes (10): ANK1 APC CDKN2A FGFR1 GATA1 IKBKB NF1 PSMD8 PTPRD TP53
Column: pnas.2309902121.sd07.xlsx-Dataset_S7-Unnamed_31

Genes (14): APC BRCA2 FGFR4 KANSL1 KLF5 KMT2C NFE2L2 NOTCH1 OR4F21 RAD51C RAD54L SMARCA4 TET2 TP53
Column: pnas.2309902121.sd07.xlsx-Dataset_S7-Unnamed_32

Genes (9): APC BCOR CDH10 FBXL17 MTHFR SEMG2 SMAD3 SMAD4 TP53
Column: pnas.2309902121.sd07.xlsx-Dataset_S7-Unnamed_33

Genes (9): AR CCSER1 GNAS NFE2L2 PIK3CA PREX2 TP53 ZIM3 ZNF521
Column: pnas.2309902121.sd07.xlsx-Dataset_S7-Unnamed_35

Genes (9): APC CBLB EP300 FAT4 GRIN2A IL6ST NT5C3A SOX9 TP53
Column: pnas.2309902121.sd07.xlsx-Dataset_S7-Unnamed_36

Genes (6): APC BCL9L SMAD3 TBL1XR1 TP53 TSC2
Column: pnas.2309902121.sd07.xlsx-Dataset_S7-Unnamed_37

Genes (8): APC ATP1A1 BRCA2 CARD11 DPYD RARG TCF7L2 TP53
Column: pnas.2309902121.sd07.xlsx-Dataset_S7-Unnamed_38

Genes (8): APC DPYD JUN MLH1 PIK3CA TG TP53 ZFHX3
Column: pnas.2309902121.sd07.xlsx-Dataset_S7-Unnamed_39

Genes (11): ACVR1B APC ARID2 BMPR2 CDKN2A FLT1 MGA RARG SMC3 TGFBR2 TP53
Column: pnas.2309902121.sd07.xlsx-Dataset_S7-Unnamed_40

Genes (9): APC ATP1A1 GNAS MACROD2 MAPK1 TP53 TSC2 XRCC1 ZNF217
Column: pnas.2309902121.sd07.xlsx-Dataset_S7-Unnamed_41

Genes (7): AMER1 APC ARID2 BRCA1 DAXX PTEN TP53
Column: pnas.2309902121.sd07.xlsx-Dataset_S7-Unnamed_42

Genes (7): AIMP1 ARID1B ATRX IRF2 PTCH1 RNF43 SMAD4
Column: pnas.2309902121.sd07.xlsx-Dataset_S7-Unnamed_43

Genes (13): APC ARHGAP35 BCL9L BRIP1 CDH10 ERBB3 KMT2C LATS2 MAP3K21 PTPN13 SMAD3 TP53 ZFP36L2
Column: pnas.2309902121.sd07.xlsx-Dataset_S7-Unnamed_44

Genes (7): APC BRAF CUL3 KMT2B LZTR1 NOTCH2 TP53
Column: pnas.2309902121.sd07.xlsx-Dataset_S7-Unnamed_45

Genes (10): APC ATRX CREBBP FAT1 MST1R NIPBL PPM1D TP53 TSC2 UBR5
Column: pnas.2309902121.sd07.xlsx-Dataset_S7-Unnamed_47

Genes (11): APC CCSER1 CDKN2A DDX3X DROSHA ERBB4 KIT KMT2D PTPN13 TP53 UBR5
Column: pnas.2309902121.sd07.xlsx-Dataset_S7-Unnamed_48

Genes (14): APC C21orf91 CNOT3 DROSHA KDR MGA PRIM1 PUDP RASA1 RBM10 SPTAN1 STS TP53 TPTE
Column: pnas.2309902121.sd07.xlsx-Dataset_S7-Unnamed_49

Genes (15): APC ARID5B ATP2B3 CDH1 CDH10 ERBB2 FAT4 MED12 PRDM1 PTPN13 SMC3 SPEN TP53 TP63 ZFHX3
Column: pnas.2309902121.sd07.xlsx-Dataset_S7-Unnamed_51

Genes (12): APC DPYD EGFR FAT4 GNAS GRIN2A MAP2K7 PIK3CA PLCG1 RAD50 SMAD4 TP53
Column: pnas.2309902121.sd07.xlsx-Dataset_S7-Unnamed_52

Genes (14): APC ATM BCL9L CBLB CCSER1 FAT4 GRIN2A H1-2 KDM6A KIT MAP2K1 POLE TGIF1 TP53
Column: pnas.2309902121.sd07.xlsx-Dataset_S7-Unnamed_53

Genes (13): APC ATRX AXL FLCN GPHN KMT2B MGA PRKN PUDP SOX9 STS TGFBR2 TP53
Column: pnas.2309902121.sd07.xlsx-Dataset_S7-Unnamed_54

Genes (6): APC DNMT3A MYC RAD51B SDHC TP53
Column: pnas.2309902121.sd07.xlsx-Dataset_S7-Unnamed_55

Genes (6): APC DNMT3A ETS2 HOXC13 MAP2K1 TP53
Column: pnas.2309902121.sd07.xlsx-Dataset_S7-Unnamed_57

Genes (13): AKT1 APC ATM BMPR2 BRAF FHIT KMT2C MTOR NRG1 PLCG1 SMAD4 SOX9 TP53
Column: pnas.2309902121.sd07.xlsx-Dataset_S7-Unnamed_58

Genes (27): ANK1 CCND1 CTNNA1 CTNNB1 DICER1 EP300 ERBB4 FGF3 FLT1 FOXA2 G6PD GORASP2 IGLL5 JMJD4 KMT2A NCOA2 NTRK2 PIM1 PMS2 SMAD2 SMAD4 SMARCA4 SMC3 TERT TP53 USP8 ZFHX3
Column: pnas.2309902121.sd07.xlsx-Dataset_S7-Unnamed_59

Genes (21): APC BRCA2 CTNNB1 FAT4 KRAS MPL MTOR PLCG1 RASA1 SEMG2 SMAD4 SMTNL2 SPEN SRC TCF12 TOP1 TP53 WT1 ZFHX3 ZFX ZNF217
Column: pnas.2309902121.sd07.xlsx-Dataset_S7-Unnamed_61

Genes (16): APC ARID1A ATM CUX1 DMD ESR1 FAT4 MTOR NRG1 PML PRKN PTPRN2 SOX9 TP53 TRIM51 ZIM3
Column: pnas.2309902121.sd07.xlsx-Dataset_S7-Unnamed_62

Paper: PMC10962967 (part 2 of 2)
